Paper: PMC11554751
Source: Rummagene, which extracts columns of genes from supplementary tables. Genes are given as human symbols even where the study used another organism, and not in the table's order.

Column: 13577_2024_Article_1138.nxml-Table_1-Genec
Genes (5): BICC1, IGF1R, LRP2, NFAT5, PDZK1

Column: 13577_2024_1138_MOESM1_ESM.docx-0-Gene
Genes (14): ABCG2, ACSM2B, ALDH2, BCAS3, BICC1, GCKR, IGF1R, LRP2, NFAT5, PDZK1, PIBF1, SLC17A1, SLC22A11, SLC2A9

Column: 13577_2024_1138_MOESM2_ESM.xlsx-TableS1-Unnamed_4
Genes (15): BICC1, HNF4A, HNF4G, IGF1R, LRP2, MLXIPL, MUC1, NFAT5, PDZK1, PNPLA3, SBF2, SESN2, TM4SF4, USP34, ZNF318
